Paper: PMC13779223
Gene lists read by software from the paper's tables and supplementary files (Rummagene). Names were converted to human gene symbols, whatever the organism studied; row order is not kept.

Column: v1.xml-Table_I-Marker
Genes (9): ALK AR CD274 EGFR ERBB2 FLI1 KDR MET PDGFRB
